Paper: PMC12522211
Gene lists read by software from the paper's tables and supplementary files (Rummagene). Names were converted to human gene symbols, whatever the organism studied; row order is not kept.

Column: NIHMS2104691-supplement-MMC1.xlsx-SRCAP_DE_genes-Gene
Genes (1786): NUP107, DSG1, TK1, CDC25C, RMI2, HIC1, KIF23, DNAH1, ZNF432, MIDN, FSD1, SVIL, MAGI1, SERPINB3, KIF26A, F12, ADCY9, ABCG1, NLRP10, CLCN7, DKK1, ST6GAL1, MMAA, ARMH4, KALRN, PKMYT1, LOXL1, CEMIP2, PCBD1, HAS2, AP1M1, CLEC2B, APBB1, SRCAP, ZNF81, FGD3, C6orf120, REL, TUT7, ARAP2, NPEPPS, TNF, TMEM117, FILIP1L, GUCY1A1, MACF1, M1AP, UBN2, PPP1R15B, KIF18B, RCCD1, LNPEP, CDCA7L, ZBTB12, ACSL1, PEMT, SLC2A12, AMDHD2, CENPM, TTLL7, TPX2, ARTN, NUP37, DNAAF3, ARL9, HOXB2, NECTIN4, CELSR2, ZNF511, ZNF425, NEO1, GINS2, DNAJC17, FANCI, ABCA1, TECPR2, KIF2C, MT1X, FBXO17, PODXL, PTPRK, SSBP2, HSPG2, KIF18A, LRATD1, ATXN7L3B, KIDINS220, CD109, PRIM1, ATAD2, L1TD1, IGFL3, GRIP1, ZNF750, IFI30, LDAF1, NPIPA5, SPEN, FES, ZWINT, SNRPB, SIVA1, TRANK1, CSMD2, TEP1, NDUFC2-KCTD14, RAPGEF2, SPEF2, PLEKHH1, RNLS, ABCB6, CCDC150, VWCE, HKDC1, MTHFR, ADIRF, MOSPD2, MRPS18C, TUBA1B, SLC44A5, PAPPA, BRCA1, NAPB, NDUFAF2, LRRC34, LRRC61, RAD51D, TMEM160, FBXO5, TSGA10, HSPB8, ANKUB1, RIOK2, RUVBL1, SPAG5, RNF128, NID1, DCLRE1B, AVL9, H2BC21, TOMM40, DZIP1, TRIM2, MAGOHB, BICC1, POC1A, DDX39A, ANKRD17, ANKRD46, DHRS3, SLC16A13, DDX43, FAR2, RFC4, MLLT11, NPHP1, ARRDC3, ACTA2, TCEAL7, HSD17B3, BIRC5, CENPK, RFC2, LSM7, KIAA1217, ANKRD22, PCYT1B, RALGPS1, PRTFDC1, SIK1, PLXNB2, COL1A2, METTL5, ZKSCAN1, MISO1, EHD3, SUV39H1, MPP4, MGAT4A, KNSTRN, JARID2, CCDC152, SMC2, PAQR6, GCC2, GSTO2, RRAGD, GSTT2B, DNM3, ST8SIA1, METRNL, DOP1B, FANCD2, LDHB, STRADB, CYP3A5, MAML3, ZNF154, COBL, PTPRS, PIH1D2, ICAM1, ENC1, CTU1, ADAMTS7, SPRR4, SCN1B, ZMYND15, OCLN, CBLB, NCOA2, NYAP1, DOK7, ECSIT, YJU2, ERCC6, ZFP69, CKAP2L, IL1R2, ASCL2, PLCB2, TNIK, GPAT2, RACGAP1, GPNMB, DSG3, QNG1, ZDHHC11, IGFBP5, BFSP1, ASH1L, PARD6B, HSPA12A, HMGA1, SPG11, PEDS1-UBE2V1, TXNIP, MYCN, ZNF91, CEP128, DDX60, RASSF6, PRKCE, MYLIP, TRAK2, ORC6, DOCK8, FZD5, RAB11FIP4, POSTN, PICK1, SLC36A4, ALKBH3, ZNF429, FAS, KRT23, NABP2, ARPC4-TTLL3, CAMK1, WDR47, SUSD6, EPHX3, STS, LYST, LIMK2, NMB, PTMA, FBXO10, CASZ1, SACK1E, CCHCR1, SECISBP2L, ARSD, NME1, RPP30, LAYN, PLPP3, SESN1, DEPDC1, DSP, FAT1, SGPL1, FANCA, KLHL28, RAD18, DDI2, ERLIN2, AHRR, EDIL3, STAC, HS3ST3B1, SIPA1L2, WDR31, ADISSP, TTLL1, LCP1, VRK1, SWT1, MUC19, TMPRSS11E, GDAP1, OBSCN, WDR46, CDC6, CGAS, ULBP3, CXADR, GGT1, SYNPO2, CENPQ, KRT16, RAD54L, MRAS, VLDLR, UNC13D, CTNNAL1, PPFIBP2, UBE2T, CNTN3, GBP2, EXOSC9, ZEB1, CAMK1D, MRPL23, SMIM11, BORA, ABCA3, ATAD3B, EPB41L4A, PTPRG, MZT1, PROX1, FCGBP, AKAP19, TNC, KIF11, CLTRN, PGPEP1, RECQL4, SHC2, NOTCH3, IGSF3, MELK, PNRC1, MXD1, NDRG4, ADM2, PANX1, KIF24, DUSP9, NEDD4, PAICS, RREB1, ATF7IP, GRHL3, NCKAP5, APOBEC3B, LEPROT, CYB5D2, RNASEH2A, SMPD1, DPF1, ITPKB, SH3PXD2B, ZNF695, LYPD6, TMEM86A, ARL15, INKA2, IMMP1L, MRPL11, DHX37, GRAMD1C, EZH1, VWA5A, HLA-B, ZNF697, MYO18A, MYBL2, TET2, MCM6, TBC1D3C, KMO, PLA2G4C, RSAD2, OSGEP, BOP1, MPDU1, SASS6, PCDHAC1, DDIAS, RRP15, NSD2, PMF1, GPC6, LACC1, PCLAF, TIPIN, PEG3, PPM1L, FEN1, EPB41L4B, MCM2, AURKB, BLM, CHAF1B, SUV39H2, GINS3, PTX3, KCNAB2, PSTPIP1, LRAT, HLA-F, CCDC92, PSMC3IP, RHOV, PAM, NCR3LG1, HUWE1, SHROOM4, MUTYH, WHRN, SEMA4B, NBEAL2, HIPK3, OVOL1, PRR14L, RETREG3, MRPL1, ULK1, CETN3, ZGRF1, SMC4, NUF2, SPMIP4, E2F1, KDM5A, ESPNL, BAZ2B, ZNF267, H2BC5, ETFBKMT, H2BC9, SERPINI1, ZNF117, SLC9A9, HIKESHI, OXTR, TMED1, UHRF1, GPR37, ENTPD5, CMPK2, PRR11, CELSR1, C16orf86, SPOCK1, BCL6, REEP2, MAPK12, GABARAPL1, E2F8, HYCC2, DMXL1, BRWD1, CWF19L1, SESN3, LCK, IDNK, POLE3, FREM2, ARHGAP11A, EGF, ITGB8, NIPAL4, HAUS8, TMEM200B, ATXN1, PIK3R3, SLITRK6, RNASEL, GPSM3, RAB36, PODNL1, STX3, TCN1, FNIP1, FHIP1A, DAPK1, LRRC37A3, TRIM46, ZNF235, CALML3, ZNF160, MACROH2A2, COPS6, DPH2, DUSP8, SDK2, TINCR, TRIB2, LMX1B, PPFIA3, C3, DHRS4L2, TP53INP1, RNF217, SLC43A3, GPR155, MRPS26, CAMK2D, CLDN1, CENPL, MCTP1, SEMA5A, LCORL, LMBR1L, CEACAM1, ID4, RPH3AL, RNF19A, CTSD, PROS1, TSHZ2, FRRS1, KANK3, CLSPN, PRSS21, POLD1, BACH2, SEMA6A, MROH1, FGFBP1, SBSN, ARRDC4, SIGIRR, TET3, AVIL, EXOSC8, FRMPD4, CD320, TNFAIP2, SOX4, CCDC149, PHLDA2, PADI3, SDC2, WBP1L, SYTL2, TRIM61, SLC13A5, BLTP3A, SLC6A20, KSR1, ZNF257, MTBP, TM4SF19, NRIP3, CUEDC2, GAREM1, RNF122, SUCO, ZNF287, RNASEH2B, DYNC2I2, MAGEH1, CYP1B1, NUAK1, ACER2, GATM, TRIM66, TRPV1, YEATS4, CFAP44, HSD17B7, ERV3-1, GINS1, RNF38, BAD, RHBDF1, RAVER1, ZNF836, LBH, BTBD3, ZSWIM4, FAT2, NEFL, EXOC6B, MTFR2, SLC35E2B, LAMB2, NAT1, UBR4, ACYP1, ZBTB20, CST6, OLFM2, RUFY3, TMTC3, GSTM2, ABCA10, ATAD5, SHANK2, ITGB3BP, UBE2S, C3orf18, GLB1L3, TIAM1, TCOF1, HOXC13, CLIP3, NEBL, IFIH1, RAD51AP1, ZSCAN12, NACC2, DMD, GHDC, CYRIA, FBLN2, PBK, CDC20, MCM5, TNRC6B, PBXIP1, DENND5B, CCNB2, ESR1, B4GALNT3, HAUS4, ATP5MC1, ZFYVE1, ESCO2, TLL2, DLGAP5, STON2, NREP, IRF9, SACK1B, FBXO27, MED13L, IL1B, TELO2, SIRPA, POLR3F, DNER, ERBB3, DUOXA1, PHF19, DUSP16, NDC1, DLX2, HYI, CAPS, FAIM, KIAA0513, CCDC3, SLC43A2, TNNI3, MCC, RIC1, OIP5, CASTOR1, DGKH, NSMCE1, DUT, CXCL11, MTERF2, ZNF596, CLCN3, NIPSNAP1, CENPE, SIRPB1, LEPR, SHMT1, PIH1D1, XDH, TLR6, CXCL3, KIAA0232, BMP6, NMU, ARHGEF25, DENND11, DSCC1, IL12RB2, HOXC5, SLC29A3, PCDHGC5, NIPA1, GJB6, ARL5B, DTX4, MAD2L1, L3MBTL4, GALM, LRRC37A2, PBX1, ESPL1, PCOLCE2, CPEB3, GPR143, CFAP119, TRO, KANSL1, DNAL1, BARX2, BMP2K, ZNF436, MCM3, RIGI, RIMS2, NBPF10, NRGN, DYRK1B, KANSL1L, TAP1, DHODH, CWH43, GTSE1, MTX1, HMGB2, STIL, RCC1, PLBD1, TAPBP, ORC1, TMEM131, IL32, PCDHGA7, RHOBTB1, LURAP1L, DHFR, SKA1, PHF5A, MNS1, ZNF492, ITGAE, SMCO4, UNG, HGH1, DBP, VASN, FAM222B, TG, COL22A1, ERI1, BRWD3, PLEKHM1, USP49, RRAGB, SCNN1B, SPC25, GAB1, ITPA, FIRRM, LOXL3, TET1, QTRT1, ACOX1, TENM3, NEIL3, GPCPD1, TMTC2, APLN, LRRC49, GALNT7, SATB2, RASEF, AQP11, C8orf88, POU3F1, MCM8, SLC12A8, TRIM22, ZNF593, SYNPO, FBXO32, ZNF516, PPP1R1C, SATB1, ZNF114, ANKHD1-EIF4EBP3, NICN1, SNRPF, SGCE, RAB7B, KIF27, ABCC5, TCEAL1, SAMD9, HASPIN, ALDH3B2, GDPD1, ZNF699, IRGQ, DSC2, KLF3, CSTPP1, ZNF358, CYP27B1, NLRP1, FCHSD2, ZNF713, PEG10, DEK, RANBP1, PDCD2L, FAAP24, MRTO4, CSF2RA, LRRC56, EEF1E1, CBX7, TRABD2B, MGST2, TIMM10, H2BC12, C8orf48, ZNF497, LIMCH1, ENKD1, CHRNA5, ADGRL3, ARMCX4, CORO1A, ULBP1, LYPD1, CDYL2, FANCG, CSMD3, PSD3, EPS8, IFRD2, RPS6KL1, STEAP1, PIK3C2B, TNKS2, A2ML1, FAP, F3, AREG, NDC80, PARD3B, PTPN21, SNN, PXMP2, UCHL1, KRABD1, DUOX2, MCM10, EGR3, SLC12A6, INTS6L, TTK, ZFYVE26, CKB, RUNX2, ITGA4, IL6R, NFU1, CHCHD4, DTYMK, IFIT2, LIPH, MINDY2, SLC27A5, ANOS1, COL5A1, FLCN, NAV2, POPDC1, KIF15, FAM216A, EXOSC2, TRPS1, SESN2, LEF1, POLD2, GPER1, RO60, ATP6V0E2, BOLA1, DZIP1L, ABHD6, SELENBP1, GRAMD2A, TMPRSS13, CDK1, TEC, CKS1B, CALHM5, SMIM22, FLRT2, CHTF18, IFI44L, RAET1G, TNRC6C, NT5DC2, MANBA, FHOD3, CEP55, CRY2, ZNF85, CLIP2, YOD1, TIMM9, MGAT4B, HBP1, PPP1R12B, CYTH1, HMBOX1, IL1A, ABCA12, NCAPH2, PANX2, TONSL, STAT4, KLHDC4, TCAF2, TRMT6, VPS9D1, RFC5, PSMG4, WDR62, SLC68A1, MARVELD2, DEPDC1B, HMGA2, PTPN20, TCEANC, NPTXR, XPR1, LATS2, FKBP11, ZNF445, HPDL, SRM, SCCPDH, DEPP1, ITGAV, CHCHD5, H2AZ1, NRM, HMMR, HAUS5, GFER, RRAD, BCCIP, LAMA1, PRDM5, KCTD21, NUDT1, H2AC20, BST2, C1QTNF1, CYB561A3, AGMAT, PRICKLE2, PLEKHA7, CDCA3, ADGRE2, TAF1A, CCDC138, RPL22L1, HMBS, TRAIP, SHCBP1, TUBA1C, RYR1, SEMA3C, TULP4, SYNE2, RRS1, LYNX1, PRODH, TMEM132A, TRIM6-TRIM34, CES1, ZNF28, TNFSF15, LRIG3, CDKN2B, STOML2, ADM5, CHCHD6, GMNN, CHAF1A, CLDN11, CPEB4, KHDRBS3, FNDC3B, ERCC6L, PRC1, HSPE1-MOB4, RNF152, SACK1D, FANCL, FAM227A, CCDC34, GALNT5, MYH14, HHAT, BLOC1S1, H2AX, ARHGAP27, DENND1B, ZFYVE16, ST6GAL2, MCM7, DTX3, NBEAL1, ZNF512, ADAMTS15, SNRNP25, SMPDL3A, TACC2, KLHDC8B, ECM2, GXYLT1, DHX58, HTT, FAM135A, SLC41A3, PPP2R3B, RASGEF1B, NAGS, H2AC6, MAN1A1, BRIP1, CUBN, F2R, SLC25A14, TROAP, MPZL3, GLMP, SECISBP2, SLC36A1, GAA, HSPE1, GJB2, FBL, SLC7A11, SLC43A1, CLSTN2, NTN4, PLPP4, ARHGAP28, LRR1, KIF26B, MAMSTR, PLCG2, MTMR3, SKIL, CC2D2A, C6orf15, FLVCR2, TP53INP2, HSPA4L, PCDHGA9, TYMP, NLE1, LBHD1, KCNMB4, TEDC2, CA11, CDC42BPG, YPEL2, SASH1, AHNAK2, PAM16, ETV4, ACVR2B, NYNRIN, SSRP1, CCNA2, TP53I13, TNS3, NATD1, ADCY1, UCP2, SLC67A1, FBXW7, LAMP3, IFI44, DTL, CSAD, MAP2, IGF1R, EXO1, GCNT4, CEP250, SLC17A5, NEK2, EME2, SLC30A8, IRAK2, FST, RINL, CNOT6, SHROOM2, AP3S2, EIF3C, CDKL5, LSM3, NUP43, ZNF292, CDC26, TENT5A, NASP, BCL2L12, RANGRF, PI3, IGF2R, PTER, ALDH18A1, RASL11B, DSN1, UPK3B, CEP126, NF1, TNFRSF18, DCTPP1, BCL2L11, HPGD, CLTCL1, PM20D2, ADORA2B, EBPL, OASL, PTPRM, ZBED6, PTGER4, FAM234B, PCMTD1, FMN1, CLCA2, CDK14, AKAP13, CUL7, RAET1L, TICRR, MMP15, TMEM126A, RPA3, PLXNA1, ATP12A, KLLN, KLF9, DRC11, UGT8, MEGF6, GSN, CACFD1, ZFP42, HEXA, HROB, DPYSL3, GLI3, MAP7D2, GOLGA6L10, HNMT, ACKR3, SFXN5, DNAAF9, HPRT1, BTG2, PAG1, SLC7A2, NAALADL1, GSE1, MMP28, BMERB1, DLL3, PPOX, GNS, AUNIP, TYMS, ZNF732, PTCH1, ARID4A, CCDC146, ABCA5, CTSO, KMT2C, FUZ, BANF1, TPPP, CCDC186, HERC5, TIMELESS, DST, PARP9, SERPINB13, CDKN1B, TMC7, COL1A1, EVA1C, MX1, TPP1, CEP85L, IFT25, BIRC6, BBC3, CCNB1, GOLGB1, CTSA, ZNF121, GPRC5B, PLD1, JMJD7-PLA2G4B, RGPD5, CDT1, CENPI, PRR22, ASF1B, RORA, TRAF1, ARMCX2, LY6K, PGAP1, SULF1, ZNF791, KIAA0319L, ANO8, CX3CL1, UNC5CL, DPP4, WRAP53, MAF, PXMP4, CALHM2, PRSS8, NRDE2, CCDC18, SERINC3, MTSS1, ARHGEF40, ADGRL2, RET, FOXO4, NFAT5, NCOA3, ZNF251, MYG1, MAPDA, CMSS1, DCBLD1, KLF4, SERPINE2, ABTB2, HELLS, FOXM1, PCNA, MRM1, LOX, STAT2, CREB3L4, CYP1A1, BMF, SERP2, SYNE1, NFATC4, ZNF280B, IVD, PIK3R1, PSRC1, PTRH1, ABCA2, KIF7, PLEKHG1, FABP3, FZD7, CLIP1, ANK3, PPP1R35, DNAI4, KNL1, CREBRF, SLC9A5, ARL10, CD177, EPB41, LAMC1, RABEPK, ZSWIM8, WWC3, VWA2, PTPRJ, CEP72, KANK4, ZNF774, H6PD, FUCA2, COL4A5, APCDD1, VIPR1, TLR5, RPS6KA2, ZNF214, EPCAM, NAT14, WDR81, IFITM2, PLK1, NOTCH2, PTPRF, PABIR2, FIBCD1, TANC2, DDX60L, RNASEH2C, ANKRD52, PPP1R3F, ZNF841, SFXN3, KIF20A, ARFGEF1, ZNF608, CDCA7, NCAPG, FOXO1, PPM1D, TSPAN12, KDM6B, STOX2, PLA2G6, PCOLCE, XAF1, BRINP1, NOS3, NSUN5, GNPNAT1, PSIP1, ZC3H12C, METTL1, KDM3A, TACC3, CNOT12, EDA2R, SPATA18, POP5, SDHAF1, LYPD3, MMP19, VPS13C, ISY1, THRB, BAMBI, PIMREG, PARPBP, HECTD4, ZNF300, LRRC2, FNIP2, SOX2, SGO1, TPRKB, SPON2, RTN4RL1, ADGRG1, CALML5, ZNF134, IMPA2, RPGRIP1L, SOX6, FAM78A, POGLUT3, INPP5D, NXT1, ZBTB5, EME1, NPM2, ZNF587, CLCN5, DNAJC13, ARL2, NR4A1, CDKL2, PAPLN, CEP41, DNA2, NFIL3, NPM3, ITPR1, NKAPL, POLR2A, KHK, CC2D1B, HES7, RHNO1, MND1, COL4A1, LMF1, PDE4D, LRRC45, MIS18BP1, CTSV, LY6D, TMEM45B, SMURF1, APBA1, TTF2, ZNF616, MXRA5, COL4A6, KIF14, KDM4B, ZBTB34, AURKA, ACSS1, MXD3, RFC3, DMC1, MATN2, NAALADL2, ZNF382, MCHR1, LCOR, TOP2A, LXN, KLHL24, SLFN11, FHDC1, DNASE1, BHLHE41, THAP2, RALGAPA2, KLHL23, MCRIP2, RENBP, VGLL3, NEFM, AHR, H4C3, IL17RE, GDF5, CADM1, TRIP13, NHP2, PDLIM2, FOXN3, CDKN2A, ZNF471, DBF4B, CIBAR1, ADHFE1, MAP1A, DENND6B, HAUS7, EXOSC5, DEMA1, USP18, RGL1, LYL1, ACTR3C, AIFM3, CENPA, SFXN2, PCDHGA10, ZNF48, PLXDC2, GRIK2, PIK3IP1, CEP152, SLC4A8, TRPM6, KIF22, C21orf58, CCNB3, DNAI3, SUOX, SEL1L3, TEDC1, KDM5B, ARHGEF37, GDF15, EFCAB11, PARP14, PHEX, GRHL1, PCDHGB5, BDKRB2, COQ10A, EPHB3, CPE, ZBTB37, LYAR, AFF1, MYCBP, CENPV, LAMA5, PLXNB1, TFAP4, TBC1D8, SPA17, DENND4C, SMIM14, RNASE7, CSNK1G1, IFITM10, TENM4, UNC5B, TGFBR3, VANGL2, KRT13, NIF3L1, CRYAB, TIMP2, XRCC3, HMSD, ITGA5, ANKRD50, TMC6, BAG2, ZNF493, TRPV3, GEMIN6, PIKFYVE, POLE2, ATAD3A, FCHO1, ALDH5A1, B9D1, SLC29A1, MYL6B, RPTN, CENPN, ERCC3, CMYA5, DDX11, CA2, PDCD4, HELZ2, S100A8, PITPNM3, ACD, F8, RRM2, GPRIN2, SLFN5, DET1, CYCS, TSC1, POLN, STMN1, CALCOCO1, TOE1, ADGRF4, SLC25A4, SLC25A10, ZNFX1, RCBTB2, SFXN4, SGO2, CCDC80, TCF4, PLBD2, PPIH, RBL1, CDKN1C, PODXL2, CTU2, CDC25A, DCP2, EP300, ZSWIM3, HABP4, PECR, IDUA, RETREG1, SLC38A7, BMP7, VPS13D, ZC3H6, GCNT2, USP13, ZNF816, LRRC8B, C1orf115, MYRFL, CDCA5, MTHFS, VAV3, FAM43A, LRRC46, FOSL2, C18orf54, NEDD9, DPCD, PCDH7, RAD51, RAD54B, HVCN1, C5orf34, PSAP, TOMM40L, KLK11, WDR37, TCP11L2, GPALPP1, RRM1, SV2A, KIFC1, SLC22A23, BEND6, XRCC4, KDM7A, NRBP2, CADPS2, IKZF2, SKA3, MDM2, PLA2G4F, NBPF14, TTC39B, LHFPL2, XRCC2, ZSCAN31, MTARC1, CHD7, TNFSF10, LSM5, COTL1, HOXC8, ACTL10, PLAT, EEIG1, DOCK3, CDC45, BLNK, INO80E, IFIT1, CSGALNACT1, KHNYN, MN1, HLA-A, HIVEP1, SETBP1, OPN3, TMTC1, PLEKHA4, TLL1, RIC3, CENPU, RGS2, ANKRD34A, ABCC2, FAXC, CENPW, TNFSF12, TM7SF2, GNG11, CKLF, IFIT3, PPP1R3B, UBE2C, CIP2A, FAM111B, ANKK1, ACVR1B, SCD5, ATP2B1, HJURP, STEAP1B, AMT, ZCCHC24, SORT1, MIS18A, OPTN, CDC42BPB, CHEK1, EML6, SDCBP2, NEU1, VCPIP1, TNFRSF10C, MCOLN1, RBIS, ELMO1, NCCRP1, CHD2, SERPINF1, EPG5, KIF4A, HCLS1, HECA, RPL39L, CHODL, SSH2, LRP1, RUMY2, DENND2C, ST3GAL1, CRABP2, GXYLT2, POLR3K, GRIN1, ARHGAP32, C3orf52, SHISA2, MED30, SLCO2A1, H4C11, H2BC18, MAFB, ADAMTS13, SGPP2, CDKN3, MRPS24, ZNF517, PSG4, NPM1, PGAP4, CPAP, MEX3B, CCDC88C, TRMT61A, MMP9, OSTM1, CENPH, ATP7A, STAT1, TRIM59, STON1, PTCHD4, GAB2, PUS10, SNRPD1, HAUS1, CEP15, CROT, RIPPLY3, ITSN2, TCF19, VPS26C, DNAJC18, PLCXD2, ADAM19, TFPI2, SLF1, FAT4, POLA2, ADAMTS6, EXOC6, BLTP1, PLK4, C12orf76, ZWILCH, SYNRG, RNF213, S100A9, SAAL1, SAMD9L, KRT18, NCAPH, LRP4, CXCL14, CDK2, EGR1, DIAPH3, SNCG, NTHL1, WDR76, DSC1, PIGU, MYO9A, MAP3K7CL, PPP1R3C, RASIP1, HSD17B8, ZNF883, PKN3, GPR3, SULF2, FZD4, CCPG1, GINS4, NANS, GASK1B, CMKLR2, PIF1, PSMG1, ENTPD7, PLAC1, PGM2L1

Column: NIHMS2104691-supplement-MMC1.xlsx-H2AZ1_H2AZ2_DE_genes-Gene
Genes (646): MPP3, KIF21B, PARD6B, AGAP9, FA2H, PAICS, PFAS, SLC16A7, PCDHGA11, KRABD2, RAD51, C3orf52, ARPC3, KNTC1, WEE1, TFAP4, BMP6, BRCA2, PRPF40B, MCM2, GCNA, OVOL1, CCDC90B, PEMT, TRIB3, KIAA0513, IGFBP3, OPLAH, RNF122, PLPPR5, SPRR3, ADGRF4, TFPI2, SEMA6D, CEACAM6, BARD1, SYT14, PALD1, ISM1, PABIR2, TEDC1, EPB41L4B, FBXL6, EVPLL, GK, AQP11, ARHGEF33, MGAT5B, ADAM8, TTLL1, RGPD5, TCF19, MCM3, DPP4, CPAP, KIF15, MAP1LC3B2, SHROOM2, SLC29A2, CORO6, H2BC5, FN3K, NCF2, MTHFD1, IL13RA2, NTNG1, MCHR1, EPHB3, PLLP, AKAP19, GXYLT2, GAN, PLK4, SOX4, BRIP1, ADM2, CREBRF, PLIN4, NASP, ZNF493, SPON2, PGPEP1, MMP9, FAM151B, SOX11, BEGAIN, SESN1, POLD1, HELLS, NEFM, MCM8, RGCC, GCC2, CPE, MAD2L1, RRM2B, CCDC28A, IPO4, MAP1LC3A, SFRP1, SLC2A12, LCE1E, SKA3, TRIP13, AAMDC, RAD54L, VASN, LIG1, PDCD4, DCLRE1B, CDKN1A, MDM2, SALL4, RRM1, LSP1, TG, ADAMTS4, CAD, KRT9, FIRRM, DPYD, CEP55, LIMD2, TCP11L2, KYNU, FRAS1, CTH, CORO7, RNASEH2A, SEMA7A, FNIP2, PTPRZ1, LGI2, CDC25B, AUH, TMT1A, KRT6C, GJA1, REEP1, FAM43A, STMN3, CDCA5, SHTN1, STX11, CLCN4, POLA1, IL1R2, ZNF117, GPX3, RFC2, FANCG, MCM7, HYOU1, BMF, TNS3, SRP14, IL12RB2, DUSP7, RFLNA, ARRDC3, MAN2A2, TNNI2, CLDN4, C6orf15, KIF11, KRTDAP, PTGS2, MND1, ATAD3A, CNKSR2, LEF1, GPR143, GINS2, MSS51, SLC8A1, EXO1, KRT1, C11orf24, RAD54B, ENTPD7, CXCL1, STIL, LIPH, ARTN, CXCL3, LRP8, CENPO, SQSTM1, TMPO, PIK3R3, ZNF608, ATAD5, MUC1, FASN, WFDC3, MAP3K8, ZFP42, TRIM52, AIF1L, SLC60A2, CDKN1C, ITGA3, KBTBD7, KIF18A, NSD2, B3GALNT1, ORC1, TUBA1B, ANKUB1, SPPL2A, PKMYT1, SYP, ZNF763, CHKA, GSTM2, SACK1D, ERICH5, CKS1B, ACKR3, CHRNA5, SYNJ2BP-COX16, CKB, SLC19A2, MYH15, GEMIN5, POC1A, BCL2L11, BCL6, CCDC152, SMC4, ATOSA, HAS3, TCOF1, CLDN9, ALDH1L2, HOXA5, CARF, IL33R, AKR1C3, ACKR2, VCAN, MMP2, HBP1, DTL, KIF24, RFC3, SPRR4, FBXO27, REPS2, FAXDC2, BAIAP2L2, STAC, ACER2, IFRD2, SLC16A9, KCNQ5, NCAPG2, IQGAP3, FCHO1, CHADL, ATXN7L3B, PTP4A3, CDH4, RAB26, DBP, SELENOP, UTP20, EME1, H2AZ2, ITGA4, KRT23, SLC46A3, CIP2A, UHRF1, INS, UNC13D, RECK, PINLYP, CD74, PTPRM, FAM180A, NOL6, PYHIN1, B3GALT4, SERPINA1, LOXL3, TMCC2, FANCD2, FBXO32, ADAMTS7, SLC2A3, CAPS, KNL1, TMC7, UGT8, FGFR4, AKR1C2, ZAN, SELENOM, TP53INP2, ESM1, SRSF7, PRDM8, HAS2, ADAMTSL1, CCND1, C2orf66, DUSP10, GLDC, ALDH16A1, NIBAN1, CBFA2T3, CHAF1B, PRR11, VAV3, SCD, PHLPP2, SYTL2, PPM1H, MED12L, KDM4B, CDKN2B, THBS3, LCE6A, YOD1, TNFSF10, POLE, APEH, GINS4, S100A7, TBC1D30, INSYN2B, KLHL24, MMP1, FCHO2, KCNS3, TRAIP, ATAD2, TRAPPC9, GDPD1, RNF38, SWT1, SLC43A3, SH3PXD2B, NALF2, H2AC18, EREG, FAS, CALHM2, NCAPD2, CDC45, C5, ASPRV1, BCL2, SYNC, CLSPN, CDK1, KLK6, SYNE4, DGKQ, WDHD1, TLL2, GCNT1, SLC30A1, SPATA24, NPM3, MAF, HSF2BP, TPX2, FAM168A, PIK3IP1, MYO5C, NEFH, PPM1D, SMIM5, SESN3, PEX11G, NPNT, TOMM40, ZNF675, FCRLA, MTBP, SLC40A1, GRB14, SNCG, KLF9, RDH16, CCDC186, RUMY3, TUB, ELOVL6, SNCA, ARID4A, MYBL2, CENPI, ZSWIM4, NUDT11, MFSD6, PPP1R3G, ASPM, ASNS, ASB9, CDKN1B, CEP19, CEP128, TIMELESS, SAA1, SAA2, ADA2, ALDH3A1, DISP2, DLX3, PNLIPRP3, XYLB, PDLIM2, MXD4, NCOA3, H4C8, ST3GAL3, EGR3, SLC29A3, PBXIP1, FAM234B, PRC1, IGFL1, STX3, KRT33B, RAB3IL1, KIF14, PABPC1L, TSPAN6, BIRC5, SLC35G2, NODAL, ZGRF1, CTSF, MVD, IGF2BP3, NUBPL, ESCO2, ITGB8, ADAMTS6, ARHGAP11A, CCNA1, FANCA, DNMT1, YPEL3, PHLDA1, ESPL1, TONSL, HRNR, CORO2B, KIF3A, MCM5, PLCB3, GSTM3, ICAM4, VARS1, NHLRC4, PDE1C, FUT4, CALML5, WFDC12, ZNF91, SLIT2, CEL, NCOR2, LGI3, C5orf34, SLC52A1, IDNK, OTUD6B, NR6A1, FANCI, CNGA1, H2AC8, BTG2, ARHGEF39, SLC44A5, ERVMER34-1, PDK2, LRRCC1, AKR1B10, RORA, CALML3, TRAF1, MMP23B, STC2, PLA2G4A, SLC29A1, DNAH2, SNX4, CHEK1, FOXD1, CDKL1, TACC3, LMNB1, TENT5A, DYRK1B, FGF2, PLAAT4, TNFRSF10D, XRCC2, OSBPL5, SLC43A1, DSCC1, CENPF, TP53INP1, CCDC32, TNFRSF10C, PAIP2B, HSP90AB1, RASSF10, CHTF18, SYT8, CTSH, A2ML1, PSMC3IP, ANGPTL4, TCEANC, ZNF677, DDIAS, EEF1A2, DBF4B, SLC6A9, BLNK, HTR1B, SNX16, UPP1, SYT7, MGARP, IGF2, REC8, L3MBTL4, FNIP1, ATXN1, CHAC1, MYO19, CDCA7L, DHRS3, CLK4, GRAMD1C, FLVCR2, MELK, GABARAPL1, BBC3, TNFAIP2, CDCA7, KCNC3, ZNF713, ZSCAN31, ZDHHC23, CREG2, PIF1, HSPB8, CROT, NUTM2B, ADCY4, SLC28A3, BEX1, ANO1, FEN1, DHCR7, FAM227B, FOSL2, RECQL4, KRT7, ACVR2B, FBF1, SYNM, SLCO4A1, CCDC3, ZNF596, SLC46A1, FAR2, LCP1, RNF152, RPTN, PCK2, GPR160, ACSS2, FBXW7, HSPD1, WDR76, RICTOR, DCP2, TOE1, CLU, SCN2A, ADM, CST6, BCL2L10, EFR3B, MYLK, CIT, SAMTOR, YPEL2, PHYHIP, DPYSL3, STX19, BUB1B, KIF20B, FRK, HGH1, PITPNM1, DENND1B, PRSS22, AGR2, ERCC6L, BRCA1, CENPH, CLEC2B, ZSWIM6, PCSK9, DHTKD1, FAM78A, BEND3, TSLP, CLMP, STIMATE-MUSTN1, FOXO4, CENPE, C3, TICRR, FGFBP1, CPEB3, CDC6, ZBTB5, NCOA2, SMPDL3A, PTK6, FLG, PNRC1, SHMT2, SLC35D2, ZWINT, BLM, NGF, IFITM10, MAPK8IP1, MMRN2, MAPRE3, TMED7-TICAM2, DEPP1, ARNT2, PNMA8B
